Source: Rummagene, which extracts columns of genes from supplementary tables. Genes are given as human symbols even where the study used another organism, and not in the table's order.

Genes (15): MDM2 CDKN1A KRAS PRKDC ATM EGFR ROS1 CDKN2A ATR PTEN ERBB2 MET TP53 NME1 BRAF
Column: 41392_2021_824_MOESM2_ESM.xlsx-S2-Table_S2_The_mean_inferCNV_of_key_driver_genes_in_different_subtypes; 41392_2021_824_MOESM2_ESM.xlsx-S2-Unnamed_1
Caption: adjacent tissues were obtained from 32 untreated patients at West China Hospital (WCH), including **1**  supplemental tables

Genes (108): SOX2 SLC2A4RG ID1 CEBPB ID2 AHR HMGA2 HMGB1 RNF213 MTA1 PITX1 STAT1 MYC ZFP36L1 HMGA1 IFI16 HLA-DRB1 CREB3L2 YY1 YBX3 HMGB2 POLR2L ZMAT2 KLF5 CSDE1 ZNF431 FOS ZNF385B PSMD11 ID3 YBX1 ZFP36 MAFF DRAP1 DNAJC21 CUX1 UBE2K HEY1 BAZ2B DEK TAX1BP1 MAFG PPT1 ATF6B FOSB HES4 CARHSP1 TSC22D1 ZNF706 VPS72 ADAR ESRRA ATF3 MAFK SSB HMGB3 SMARCC1 PLXNA3 H1-0 REPIN1 ZNF281 DSP ELF3 IRX3 JUNB ZC3H15 HES1 PLXNB2 HLA-DQB1 NR2F1 RNF114 NFE2L2 DDIT3 GON4L CERS6 RBM5 TF JUN PARP12 FOXK2 PHB2 BBX EIF3K MACC1 CREB3L1 ZNF292 NR4A1 MECP2 JUND HOPX CHD6 TCF25 ZNF428 KLF6 MRPL28 CREBZF MNT NKX2-1 ASH1L EHF ZFP36L2 RUNX1 ZNF83 SOX4 FOXQ1 MYSM1 IRX2 ZNF512B
Column: 41392_2021_824_MOESM2_ESM.xlsx-S6-Unnamed_3
Caption: adjacent tissues were obtained from 32 untreated patients at West China Hospital (WCH), including **1**  supplemental tables

Genes (1496): MMP24OS CLU KANSL1 CCL20 TMBIM4 CEP15 HNRNPA1 MICOS10 CIAO2B RBP1 ATP8A1 CCN1 RPS3A ATP5MC2 CWF19L2 AKR1B10 UBE2N PDIA6 IFITM1 GSR TUBB2A TRIM8 LAPTM5 AKR1C3 TCIM ACTN4 LCN2 SUN1 CAT COMT GDI2 SCARB2 HMGN3 S100A13 HSPB1 RPL17 GNG5 HNRNPUL2 LDHA NPDC1 FAM3C UGP2 RAE1 NBL1 PLK2 PIN1 CCZ1 RHEB SEC61G EPHB4 PAFAH1B3 IRS1 C4BPA RWDD1 H2AJ CDC42EP1 CITED2 KIF9 CYB5A TDO2 PPP1R14B GANAB SPA17 EGLN3 DDR1 UBE2B MFSD1 HSD17B10 EIF1 RPS27A PSMB4 EMC7 AP2M1 TMPO NRDC VMO1 CFL1 TTC3 RPL32 CNBP LRATD2 PLEC PPP1CA DCTN3 RPL19 ST6GALNAC1 ARIH1 CNIH4 ATP6V1G1 RHOC SYNE2 C1R SAT1 RPL21 DAAM1 DPY30 PLPP2 TMEM106C COXFA4L3 RPS3 TGM2 LAPTM4A RAB28 PYCR1 CALR AKR7A2 NDFIP1 CST3 RPL13A TNC RHOT2 F11R PFDN2 PRDX1 RNF43 KRT31 CETN2 CSRP2 NCBP2 NAPRT PTPRC KRTCAP2 ABCC3 TMEM123 CFAP90 SLC34A2 THOC2 SLC46A2 PITHD1 GRHPR NMU YIF1A ERO1A PON2 ALYREF EMP3 PCSK7 PPP1R2 IGFBP7 ACTN1 C1orf122 NDUFB4 NAXE ATP5ME WNK1 NUCKS1 ATP5MF DNPH1 UBB B2M NFKBIA EEF1G LBH PLAC9 LAPTM4B CCT4 C14orf119 RAP2B CCNL2 INTS1 TUG1 CD3E RPS14 SLC5A3 AMN CD81 ATP1A1 PTK2 TPD52 TALDO1 CAMK1D RPL10A MPHOSPH6 ARF4 CD164 AGRN PLA2G10 TMEM45A DMBT1 MSH2 RPL36A PTGES3 PHB1 XRN2 SLC25A37 CTSZ DGCR2 IGBP1 SCRIB PPM1G ITGB4 ALOX15B KRT19 SLC20A1 TRIP11 PEG10 AQP1 UBE2C TIMM10 SLC25A39 PFDN6 IP6K2 ATM ANXA11 ERG28 NACA NRGN TRAM1 HEBP2 GSTA1 SLC7A5 DBI CNN3 EIF5A CXCL2 GALNT11 SCGB3A1 MACROH2A1 ATL3 SOCS3 HNRNPA3 FGFBP2 AKR1B1 COX5A TRABD DDX6 GON7 SF3B6 MZT2A PCK2 CKS1B EI24 SNRPD1 HSPA5 RACK1 PSMG3 PRPSAP1 MZT2B PIAS3 GLS MRPL37 COMMD4 H3-3A RAB25 SNRPF MIEN1 PHLDA2 CAMK2G AQP3 IGFBP5 DCAF7 ARF1 COPB2 PTTG1 FKBP3 HK1 OXCT1 CPD PLAUR LITAF MDM4 SRD5A3 NKG7 MRFAP1 ARL6IP4 P4HA1 RPS8 SCAND1 CHCHD1 EIF3I TMPRSS11A CD63 RPN2 HIGD1A FYB1 HSPA6 S100A14 PPDPF IL1RN ANKRD17 NELFCD TOM1L1 CENPF CD82 RPL28 TCP1 PSMD7 MALL TRIB1 PTMS C2 EIF2AK2 CXCL6 DST RPL27 ATP1B3 ODF2L EIF6 CCNB1 BAIAP2L1 MRPL11 AGR3 PLIN2 MRPS5 VOPP1 CD44 PWP1 CD27 IFNAR1 NICOL1 UQCRH DDIT4 EPCAM DYNLL1 MSMO1 RPS15 RAB10 COX20 PTHLH SCGB3A2 RND3 ARL6IP1 LAMB3 WDR83OS CRB3 RPS28 RASD1 ATP5MG BPHL DPCD EIF5B POU2AF3 VKORC1 NEU1 BLCAP GET3 MRPL36 AREG ALPL SLIRP AK1 TNFRSF1A TMEM248 SGCE CHMP1A FDFT1 NPM3 RPS24 NANS LTBP4 ANXA5 PCLAF CCNL1 KRT8 NDUFS5 DUSP1 NARF FTL SDF2 S100A6 ELOB LSM1 RTF2 MRPL3 CHRNB1 UFC1 ENDOV KCNQ3 G6PD PLTP WTAP TNFRSF18 HNRNPR ABCA4 ADIRF PLAT LTF EEF1A2 EEF1B2 SLC25A33 KHDC4 PRSS23 ICAM1 SERINC2 LSM2 RPS10 ADGRG1 SDC1 CD7 RPL30 RPL18 PABPC1L GMPS ARHGEF12 PARM1 POLR2K USP40 PRRC2C UQCR11 CD2 MIMS2 H2AZ1 LMF2 PAM NOC2L PHF14 MMP7 CYBRD1 FLNA CALM2 USP22 FIS1 TMEM50A B3GNT7 PARP14 MARCHF6 CH25H LY6E TMED10 ERGIC2 RPLP1 RRAD DUSP2 GLO1 PRDX5 IMP4 NECTIN4 APP DMAC1 IDO1 PIP5K1A SCNN1A RFC4 ITGA3 HSD17B6 LIPH GCLM U2SURP HINT1 PRDX6 EIF4G1 FLRT3 HYCC1 TENT5A HLA-B SRP54 SPTSSA RPL5 HTATIP2 FAM50A ACTL6A RPL34 ISG15 PRRC2A TTN LAMP3 CFH MT2A GNL3 VAMP8 TMEM41A EEF1A1 RGS16 DCUN1D5 GOLGA2 TPT1 RPL29 BST2 PDIA4 UBE2J2 RPL6 CAPG RNF115 CTSC SACK1A GSN CYB561 PSMD8 PHACTR1 MRPL4 IFITM3 SPP1 CPM SLC37A3 FSCN1 DYNLRB2 PSMB8 RDH11 OAS1 TAPBPL STEAP4 CDH1 COX6B1 CDK10 ERI3 HLA-A CD46 RDX B4GALT2 SDF4 DHX9 HP INTS11 EZR TRAPPC4 SHMT2 WFDC3 TMEM11 CEP350 DNMT1 RPL37A PHLDB1 FSTL3 BCAM THBS1 CCNI GPRC5A QPRT PSMB9 ANKRD36C PFKP GABARAP SNX25 WDR38 AUTS2 SFTPC HSP90AB1 PLA2G1B ROMO1 PPM1K MRPL15 GCLC EAPP SERPING1 PDXDC1 PGAM1 YWHAB PELI1 FXR1 NECTIN1 TCEAL9 PGC ISCU C1orf21 RPL12 PCNA MYH9 COXFA4L2 CAPN2 CCDC85B RAN BCAP31 PLAAT4 CST6 CCDC88A LAGE3 PANX2 ARPC2 NDUFS6 TSTD1 IQANK1 RND1 MPZL1 UBR5 SLC39A11 CNP TTC9 LSM8 KDM2A CHI3L1 EID1 RHOA PRDX4 LGALS3BP TRIR HLA-DRA PRR15 SYTL1 EIF1B PTGR1 TPI1 ALKBH5 GPS1 RPS29 ATP5F1D PSMA1 AVL9 RRM2 LMO7 CAPN8 ALDOA PLAC8 FKBP1A AKAP9 SAP18 SARAF CTNNA1 WTIP ERBB3 PSMC1 TMCO1 RNPS1 MANF PDIA3 NDUFAF8 LMAN2 CES1 PTPRF HBA2 LRP10 MMP15 GEM ADAM15 NNMT RHPN1 TAF11 TRAPPC1 ROPN1L ATP5F1B AKR1C1 ATP6V1D CD3D ERP29 SERINC3 C1S HPGD CCT5 HSPA1A SEC31A LUC7L3 PDP1 MAT2B INSIG1 C19orf33 MORN2 PPIB MOB1A RICTOR UCHL1 COLEC12 JPT2 NUCLEOLIN TNFRSF21 STEAP1 BACE2 PPP1R12B CABYR SAT2 RPS26 VWA1 PSMB5 RAB2A GID8 DCAF13 SYNGR2 MIF MEA1 HIPK2 TMEM45B CCDC47 ACSL3 SRSF3 RPL37 ABHD2 TARBP1 FLNB CABCOCO1 KIF13A CTSB KDM5B KLHL5 RPS9 SERPINB3 PDLIM1 ARL6IP5 PDZK1IP1 PHLDA1 HSPD1 FAAP20 RPL8 NUMA1 C1orf35 DKK1 SET CALML3 PARK7 ATP5PD HSD17B4 SH3BGRL IGFBP3 SUPT16H ETFRF1 TOP2A SACK1H RHBDL1 SSR4 GSPT1 PACS2 AGER PNRC1 SPINT2 MCL1 CYSTM1 SERTAD1 TMEM97 TAP1 H2BC5 ERMP1 ATRX STMN1 SGPL1 NELFE TBCD PRSS22 MAPK12 BTG1 ATP6V0D1 NFATC2IP SOD2 ANKRD65 CPSF1 BRK1 MANBAL RBM8A MIB2 BEX3 NDUFC2 TOMM7 SAA1 COX7C SMDT1 CTHRC1 IWS1 ADM RPS5 EIF5 HILPDA MUC5B GADD45B CXCL8 TFG RAPH1 TPM3 JPT1 GIT1 STOML3 UCP2 ATP6V0E1 BLVRB MB TUBB4B RPL7A PPP1R1B COL6A1 MPRIP RPL36 TMEM125 ITGA2 USP1 CYRIB ANP32E ALDH3A2 IER2 LGALS1 CRELD2 TLE5 RPL24 CD24 TAF7 SELENOW DNAJC3 SLC7A11 SFPQ TUFM SIPA1L2 TM9SF3 SMARCD2 RPL38 TSN SDC4 RPS17 SLC6A14 KDELR1 MYH10 UBL5 JKAMP MAD2L2 DRAM1 NKTR SORL1 CYBC1 KLHDC10 AGR2 ARF6 RPL4 RPS25 TMEM238 SUMO3 RAP1A DPM3 CELF2 H3-3B TIMP1 RAI14 ARCN1 VCP CALML5 WDR45B HLA-E ANGPTL4 RIF1 DDX17 RAB27B RPL31 NSD3 CAPS MAP1LC3B DAZAP2 TPX2 ATP5MK RAB11FIP1 PSMA4 KPNB1 SEZ6L2 COX8A GAA CRABP2 KRAS NIFK RPS2 SUMF2 SNX3 SEC63 PHTF1 PPP4C ABHD11 NPC2 MLLT6 XPO1 SLPI RO60 MORF4L1 YWHAZ ATP5F1E CSTA MARCKSL1 PRPF6 LRRK2 GSTP1 YWHAE UQCC2 ENAH MLEC MROH6 BRD2 UQCC3 ECE1 MLF1 SELENBP1 C3 GPR171 RPS23 ACSL4 HSBP1 SPCS2 SHC1 C1QA SFTPD TNRC6A CCL2 CIMIP1 ADI1 KDELR2 SNRPE CGN BTF3 CP SDHA RHOBTB3 POR CYP3A5 TMUB1 RAP1B EEF2 CA2 UBE2S DNAJB1 AHNAK KLHDC3 CTSA CPB2 SMC4 HLA-DPA1 ATP1B1 TSPAN13 PPP1R15A RPN1 RPL27A ACTR3 POLR2H RPL3 CRIP1 SLC1A5 MED10 WIPI2 WFDC2 HLA-DPB1 CAPRIN1 GADD45G LRRCC1 CYTH1 LASP1 SAA2 CSKMT MRPL14 GRN EHMT2 TNNC2 SHMT1 TYROBP COL1A1 UBXN10 LMO3 SLC2A3 SSU72 CEACAM5 CD99 OXLD1 PTMA IL2RG AKR1C2 RPS6 CLDN4 MGST1 MDH2 NIPSNAP1 SLC3A2 RAB4A CALU VAPA HNRNPC TCN2 CLDN1 MMADHC ITM2B AVPI1 YIPF4 UBE2T RPL35A TMED3 GOLM1 C11orf97 YTHDF2 OGT MYL6 CD52 S100P CD151 SLC25A3 OAZ2 ASAH1 RTRAF MAPK1 RPS21 HAX1 CXCL17 UBQLN4 S100A9 MAL2 ATP6V0E2 STRAP SERBP1 LMAN1 S100A11 LSM4 RPL11 RPL14 JUP EXOSC5 ACADVL RPS19 HSPA1B IDH2 STAU1 IRAK1 UQCRB TMEM258 RPLP0 DAP3 KYNU UPF2 SPCS3 SLC12A7 COL18A1 MUC4 PATJ BSG CMAS OAZ1 QDPR EPRS1 CKB PDLIM4 RPL39 SLC50A1 CNFN DENR SVIL RGS1 MFAP4 SLC39A7 NAMPT GNB2 AQP5 SLC25A6 IFIT1 TMEM14B GNAS PTS INTS3 SMARCB1 OAT RPS4X SFTA2 RPS27 RPLP2 KRT6B ESD YARS1 SINHCAF KRT18 GPX2 HID1 TMEM9B NDUFS3 ERRFI1 CELF1 RPL13 CLCA4 TMEM165 ST14 MYDGF CTSE F3 PRPF3 VMP1 RAB1A CD40 TAPBP GMDS HDLBP DUS1L AKR1A1 SKP1 TRIM47 TXNDC17 HNRNPU PHC3 TMX1 DCN LGALS3 RAC2 ABRACL PNN CALM3 PLS3 AQP4 RPL23 BID MRPS6 PVR MT1E RPS4Y1 NTS MRPL20 TTC1 PKM ECRG4 METTL9 MFSD11 STUB1 MRPL47 COA6 RPL9 FASTK SRGN PUM1 AAMP ANXA2 OSMR CLK1 SEMA3A CACNA2D2 ISYNA1 SPSB3 LPP KHSRP GPX4 UXT SLC39A8 S100A4 HNRNPA0 OCIAD2 BAG3 APRT DHX40 CXADR FBP1 SNRPN COX7A2L ARL3 CEACAM6 GZMH EGFL7 DHRS3 ATRAID CDIPT NME1 FADS2 RPS16 SRP9 HSP90B1 MESD ISOC2 MGST3 ARRDC3 RAB13 ATP5MC3 METRN CD69 NCOR2 PSENEN CLIC3 EIF4EBP1 RTN4 TAGLN2 CIB1 GATM KIAA0319L RPL41 GALNT6 BTG2 RPL26 CLTB SDHB RPL35 YPEL3 ALDH2 KRT16 KIF22 C11orf96 ADRM1 RPS7 NASP CENPX MRPS33 S100A16 RAD21 CRYAB NDUFV2 SRP14 SEMA3B CPSF6 LAMC2 PAG1 CDC42BPA HSP90AA1 SPATS2L PKP3 MPZL2 SEPTIN9 TUBA1C RPS18 HNRNPH1 MTCH2 NDRG2 RPL23A PMEPA1 RPSA SEPTIN11 RPL22 EIF3M MYH14 UQCR10 KRT5 HDGF PA2G4 IFI6 AZIN1 CSTB UBXN4 NDUFA2 CXCL3 MUC21 CCL4L2 DUSP23 CCDC59 RPL18A GGH FGFR2 PARP9 AIF1 SEC11C VSTM2L PSMA7 SLC2A1 MRPL55 RARS2 VSIG2 GLTP SLC25A5 CIMAP3 FDPS QSOX1 YWHAQ NDUFB11 ARFGAP1 PRSS8 TUBA1B CD2AP DNTTIP1 NBDY TRIM2 CLDN3 CDK5RAP2 UBN2 RAC3 LRRC36 APLP2 ZDHHC3 CHCHD5 MTHFS PTTG1IP SERPINA1 NDUFA7 TMEM134 CTBP1 STT3A SLC16A3 CAV1 SOD1 SFTPB RRAGA GABARAPL2 MYOF TRIM33 KRT7 TACSTD2 IFITM2 SYT12 MDK PIERCE1 CHMP4B TNFSF10 CD37 TMPRSS4 NOL7 PPP1CB B4GALT1 PYGL PABPC4 FKBP9 MAGIX DYNC2I2 CDC123 DGKH ESYT2 PIP HBB SF3B5 LUM IFI27 PSAP OS9 PSMB1 SDHAF2 PSMD2 WSB1 LTBP3 CTNNB1 TTC14 FAU S100A2 FXYD3 HLTF ENTREP3 RDH10 NDUFA9 CSNK1D HLA-DMA ADSS2 DSTN GOLGA8B TUBA1A TREM1 N4BP2L2 STARD10 MRPL51 TNNT1 LTAP1 HSPA4 M6PR MRPS10 CSE1L DUSP4 TXN RPS20 TUBB UBC MSI2 RPL15 PHGDH EVA1B RCN1 CAPSL PRKDC CHCHD10 TNFRSF12A EMC9 RPS15A HLA-F NAPSA RRM1 DHRS9 XPR1 PNISR MAPK13 TPPP3 KDM1A TMA7 CADM1 OGA NUSAP1 POLD4 FABP5 RPS12 CBX3 PPME1 TMC5 LDHB NDUFAF3 UBE2H CYP4F11 MBOAT2 OMG BZW1 KIAA0930 NDUFA13 NCOA7 MRPS15 ENY2 CLIC6 DHRS7 ABCA7 MRPL18 NDUFB7 MGRN1 PTPRU ECHDC2 HIBADH TMEM14A AXIN1 XRCC5 NOP53 TSEN34 RPS11 SEC11A GNB1 AK2 FAM229B MRPL17 SUMO1 ZFAND6 RPL10 HCST SMARCA4 SEC61A1 GPC1 SPMIP6 NPM1 NUDC PDCD6 FAM227A CCND1 SEC61B SDCBP CTSH CD59 RPS27L MTCH1 HNRNPF STOML2 PSME2 ACTB IDI1 BASP1 CDCA3 CEBPD TARS1 ITGB1 MSLN GADD45A CHML HNRNPK MX1 COL6A2 MCAM PGM2L1 CCL3 DNAJA4 KGD4 FLOT1 YKT6 SERF2 MFSD2A AURKAIP1 DKC1 PERP MTHFD2 POLR2I GPX3 NCAPD3 ENSA KRT14 CFLAR FUNDC2 MYL12A RAD9A CAMSAP2 C16orf89 RAD51AP1 TMED9 CIRBP CNPY3 RER1 ABL2 TMEM132A NUDT5 SELENOP RPL7 SUGP2 NPLOC4 COX7A2 TCEA2 EIF4A3 LYPD1 BIRC5 LRRC45 DDB1 CD74 SDR16C5 NPEPPS KMT2E ALDH1A1 BAZ1B APOD CDK4 DHX36 S100A10 CKS2 TRNAU1AP CLSTN1 GMFG IER5 RPL36AL SGK1 SRSF5 CD83 SERPINB1 SUMO2 NTN4 BAG6 MMAB TRIM56 RANBP1 LAMP2 HSD17B11 CXCL1 PNKD KIF5B TNFAIP2 IK RAB9A FBLN1 ACADM ENO1 PRPF40A KCNJ15 RPS13 DNAJA1 UNC13D PSMC2 NONO EEF1D HYOU1 MRPS25
Column: 41392_2021_824_MOESM2_ESM.xlsx-S6-Unnamed_4
Caption: adjacent tissues were obtained from 32 untreated patients at West China Hospital (WCH), including **1**  supplemental tables

Paper: PMC8758688
